Source: Rummagene, which extracts columns of genes from supplementary tables. Genes are given as human symbols even where the study used another organism, and not in the table's order.

Genes (12): SPP1, SULF2, ABCC9, PGF, ARHGDIB, HMOX1, HBE1, BNIP3, LYVE1, IGF2, ENO1, LDHA
Column: v1.xml-Table_2-Gene_symbol

Paper: PMC4764792
